Paper: PMC7220524
Source: Rummagene, which extracts columns of genes from supplementary tables. Genes are given as human symbols even where the study used another organism, and not in the table's order.

Column: v1.xml-Table_5-Ataxia_type
Genes (5): ATXN1, ATXN3, ATXN7, CACNA1A, TGM6
